Paper: PMC8799639
Source: Rummagene, which extracts columns of genes from supplementary tables. Genes are given as human symbols even where the study used another organism, and not in the table's order.

Column: 41419_2022_4531_MOESM1_ESM.docx-3-Gene_names
Caption: expression was analyzed using qPCR with U6/GAPDH as a control and using primers (Table **S1**)  supplemental
Genes (38): ACTL6A, ADAP1, AHSA1, ASS1, B3GAT3, CALU, CRYZL1, CS, DNAJA2, EIF3F, EIF3G, EIF3H, ERLIN2, FLOT1, GLRX3, GLS, GMDS, GOT2, HAT1, HLA-A, IDH1, IDH3B, IPO5, MAPK13, NDUFS2, ORC4, PGK1, PLIN3, PMPCB, POLR1C, PRPSAP2, PSMD11, PTBP3, RTCA, TIMM44, TPP1, USP6, ZMPSTE24
